Gene lists read by software from the paper's tables and supplementary files (Rummagene). Names were converted to human gene symbols, whatever the organism studied; row order is not kept.

Genes (12): ABCB11, ABCC2, ALDH2, APOE, CPN1, FADS3, FLT1, MYH7B, PPARG, S1PR2, SCN2A, VEGFA
Column: media-1.xlsx-ST2a-Table_S2a_Genes_identified_from_TWAS_results_mapped_to_drug_targets

Genes (132): ABCB4, ABCC2, ACSS2, ACTR1A, ADAM22, AFF1, AKNA, APBA3, ATP13A1, B3GAT3, BEST1, BLOC1S2, BORCS8, BRAP, C11orf97, CASP8, CATSPERT, CCDC47, CHEK2, COBLL1, COMMD5, CPN1, CSKMT, CUTC, CWF19L1, CXCL9, DHODH, DNMBP, EFCAB6, EIF2AK4, EPHA2, ERI1, ERLIN1, FADS1, FADS2, FADS3, FLACC1, GATAD2A, GOT1, GPAM, GPR83, GPT, GTF2IRD1, HAPLN4, HEPHL1, HIF1AN, HOMER3, HP, HPR, HSCB, HSD17B13, ICAM2, IFI27, IL1RN, IL38, IRS1, ITCH, KIFC2, KRT18, KRT8, LBHD1, LPAR2, LRRC14, MAP1LC3A, MAU2, MERTK, MLXIP, MPV17L2, MYH7B, NCK1, NECAB3, NIF3L1, NIPAL1, NKX2-3, NPC1, NT5DC4, ODF1, P2RX7, PACSIN2, PANX1, PAQR9, PARVG, PCCB, PCOLCE2, PDE4C, PDZD7, PEPD, PIK3R2, PLEC, PMFBP1, PNPLA3, PNPLA5, PPM1K, PPP1R16A, PPP6R2, PRPF19, PSMC5, RAB3IL1, RALY, RECQL4, RP1L1, RPL8, SAMM50, SCN2A, SLC2A2, SLF2, STAP2, STRADA, TCF7L2, TM6SF2, TMEM237, TMEM258, TMEM268, TMEM87B, TP53INP2, TRAK2, TRPC4AP, TSSK6, TTC28, TTLL1, TTLL12, TXNL4B, UPF1, WHRN, YJEFN3, ZC3H8, ZFTRAF1, ZNF250, ZNF251, ZNF34, ZNF7, ZNF93
Column: media-1.xlsx-ST3-Table_S3_Significant_P_2_03x10-7_genetically_predicted_gene_expression_and_colocalization_in_48_GTEx_v7_tissues

Genes (131): ABCB4, ABCC2, ACSS2, ACTR1A, ADAM22, AFF1, AKNA, APBA3, ATP13A1, B3GAT3, BEST1, BLOC1S2, BORCS8, BRAP, CASP8, CATSPERT, CCDC47, CHEK2, COBLL1, COMMD5, CPN1, CSKMT, CUTC, CWF19L1, CXCL9, DHODH, DNMBP, EFCAB6, EIF2AK4, EPHA2, ERI1, ERLIN1, FADS1, FADS2, FADS3, FLACC1, GATAD2A, GOT1, GPAM, GPR83, GPT, GTF2IRD1, HAPLN4, HEPHL1, HIF1AN, HOMER3, HP, HPR, HSCB, HSD17B13, ICAM2, IFI27, IL1RN, IL38, IRS1, ITCH, KIFC2, KRT18, KRT8, LPAR2, LRRC14, MAP1LC3A, MAU2, MERTK, MLXIP, MPV17L2, MYH7B, NCK1, NECAB3, NIF3L1, NIPAL1, NKX2-3, NPC1, NT5DC4, ODF1, P2RX7, PACSIN2, PANX1, PAQR9, PARVG, PCCB, PCOLCE2, PDE4C, PDZD7, PEPD, PIK3R2, PLEC, PMFBP1, PNPLA3, PNPLA5, PPM1K, PPP1R16A, PPP6R2, PRPF19, PSMC5, RAB3IL1, RALY, RECQL4, RP1L1, RPL8, S1PR2, SAMM50, SCN2A, SLC2A2, SLF2, STAP2, STRADA, TCF7L2, TM6SF2, TMEM237, TMEM258, TMEM268, TMEM87B, TP53INP2, TRAK2, TRPC4AP, TSSK6, TTC28, TTLL1, TTLL12, TXNL4B, UPF1, WHRN, YJEFN3, ZC3H8, ZFTRAF1, ZNF250, ZNF251, ZNF34, ZNF7, ZNF93
Column: media-1.xlsx-ST3-Unnamed_1

Paper: PMC11875238
